Source: Rummagene, which extracts columns of genes from supplementary tables. Genes are given as human symbols even where the study used another organism, and not in the table's order.

Genes (8): F10, F11, F2, F3, F5, F7, F8, F9
Column: v1.xml-Table_7-Fault

Paper: PMC13667734
